Paper: PMC10067935 (part 2 of 4)
Gene lists read by software from the paper's tables and supplementary files (Rummagene). Names were converted to human gene symbols, whatever the organism studied; row order is not kept.

Column: 41598_2023_32569_MOESM1_ESM.xlsx-S3_Table_MCODE_clusters-Unnamed_13
Caption: were in coding regions (3′UTRs, 5′UTRs, synonymous and non-synonymous) (Fig. 1B and Supplemental Table **S1**)  Supplementary Tables
Genes (1279): AAK1, AARS2, ABCB1, ABI2, ABLIM1, ACADVL, ACAT2, ACD, ACOX1, ACSL1, ACSL3, ACSL5, ACVR1B, ACVR1C, ADA2, ADAM17, ADAM8, ADGRG3, ADK, ADORA3, AFF1, AGFG1, AGFG2, AGO2, AGO3, AGO4, AGTRAP, AHCYL1, AHCYL2, AIM2, AKT2, AKT3, ALDH6A1, ALMS1, ALOX15B, AMD1, AMPH, ANAPC1, ANAPC5, ANK3, ANKRD22, ANXA1, ANXA11, AP3B1, APBA3, APBB1IP, APC, APEX1, APH1B, API5, APOC3, APOOL, APPL2, APRT, AQP9, AQR, ARAF, ARFIP1, ARG1, ARHGAP5, ARID1B, ARID2, ARID4A, ARID4B, ARL6IP4, ARPC5, ARRB1, ASB8, ASH1L, ASXL1, ASXL2, ATG16L1, ATG4B, ATG7, ATM, ATP11A, ATP11B, ATP1B1, ATP2B1, ATP6V0E1, ATP6V1C1, ATP6V1E1, ATP6V1F, ATP6V1H, ATPAF2, ATXN1, ATXN2, ATXN3, ATXN7L1, AUP1, AUTS2, AZIN1, AZU1, B9D2, BACH2, BANF1, BATF2, BAZ1A, BAZ1B, BBS1, BBS2, BBX, BCL10, BCL11A, BCL11B, BCL6, BCL7A, BCL7C, BCL9L, BCLAF1, BCOR, BICD1, BIN1, BLZF1, BMX, BNIP2, BPI, BRD9, BRI3, BST1, BUD31, C11orf58, C18orf32, C1QB, C3AR1, C6orf120, CACNA2D4, CADM1, CALM2, CAMK2D, CAMP, CANT1, CANX, CAPZA2, CARD16, CARNS1, CASP1, CASP10, CASP2, CASP4, CASP5, CAST, CBFA2T2, CBX5, CBX6, CCDC18, CCDC186, CCL28, CCL5, CCND2, CCND3, CCNI, CCNT1, CCNY, CCZ1B, CD164, CD177, CD19, CD28, CD3E, CD4, CD40, CD47, CD52, CD53, CD55, CD59, CD63, CD79A, CD79B, CDC14A, CDC37, CDC50A, CDK1, CDK10, CDK14, CDK4, CDK6, CDK7, CDKN2D, CEACAM1, CEACAM4, CEACAM6, CEACAM8, CEBPB, CEBPD, CEP97, CFAP97, CFLAR, CHD1L, CHD3, CHD6, CHD9, CHST11, CHST15, CHUK, CIRSR, CKAP4, CKAP5, CLASP2, CLEC4D, CLIP1, CLK4, CLOCK, CMPK2, CMTM6, CNOT2, CNOT6L, CNOT7, CNOT8, CNOT9, COA1, COG7, COG8, COPA, COPS6, COPZ1, CPEB2, CPEB3, CPEB4, CPM, CR1, CRADD, CREB1, CREB3L2, CREM, CRIP1, CRISP3, CRK, CROT, CRYBG3, CS, CSAD, CSDE1, CSF2RA, CSGALNACT1, CSGALNACT2, CSNK1E, CSNK2A1, CSNK2B, CSPP1, CTBP2, CTNND1, CUL2, CUL5, CUX1, CWC25, CXCL16, CXCR3, CXCR4, CXCR5, CYFIP2, CYLD, CYP2U1, CYP4F2, CYP4F3, CYSTM1, DAAM1, DACH1, DBT, DCAF1, DCAF8, DCLRE1C, DCP2, DCTN3, DCTN4, DCTPP1, DDX39B, DDX3X, DDX46, DDX50, DDX52, DDX59, DDX6, DDX60L, DEFA1, DEFA4, DENND1B, DGLUCY, DIDO1, DISC1, DKC1, DLST, DMXL1, DNAH1, DNAJA2, DNAJC16, DNAJC30, DNAJC5, DNAJC7, DNPEP, DNTTIP1, DOCK4, DOCK5, DOCK7, DOCK8, DOK2, DPH3, DR1, DSN1, DSTN, DTX3L, DUSP1, DUSP16, DYNC1H1, DYNLT1, DYRK2, DZIP3, E2F3, EBF1, ECH1, EDC4, EEF1G, EEF2, EEF2K, EGLN1, EHBP1L1, EHD4, EHMT1, EHMT2, EIF1AX, EIF2AK2, EIF2D, EIF3B, EIF3H, EIF3K, EIF3L, EIF3M, EIF4B, EIF4E2, EIF4E3, EIF5A, EIF5B, ELANE, ELK3, ELK4, ELL2, ELMO2, ELOA, ELP1, EMC1, EMD, EML4, ENO1, ENO2, ENO3, ENTPD1, EP400, EPAS1, EPHA4, EPHB1, ERLIN1, ERP44, ETS2, EXOSC10, EZR, F11R, F2RL1, F5, FADD, FAM120A, FAM3C, FANCI, FARSB, FAS, FASTKD2, FBL, FBRSL1, FBXL16, FBXO11, FBXO21, FBXO22, FBXO30, FBXO6, FBXW2, FBXW7, FCAR, FCER1A, FCF1, FCGR3B, FCHO2, FGFR1, FGFR1OP2, FGFR2, FKBP2, FKBP5, FLT1, FLT3, FLT3LG, FNBP1, FNBP4, FOS, FOSL2, FOXO1, FPR1, FPR2, FRAT1, FRAT2, FUBP3, FZD3, G3BP1, G6PC3, GAB1, GAB2, GABBR1, GADD45A, GANAB, GART, GATA2, GATA3, GATAD1, GATAD2B, GBP1, GCA, GCDH, GGH, GGT7, GGTLC1, GLS, GLUD1, GMFB, GNA13, GNAI2, GNAI3, GNB4, GNPTAB, GOLGA3, GOSR2, GPBP1L1, GPR18, GPR183, GPSM2, GPX4, GRAP, GRB10, GSPT1, GSR, GSS, GSTA1, GSTK1, GSTM3, GTF2H2, GUF1, HABP4, HAL, HAUS4, HAUS5, HBP1, HDAC1, HECW2, HELLS, HELZ2, HERC4, HEXIM1, HFE, HGF, HGSNAT, HINT3, HIPK3, HIRA, HK2, HLA-C, HLA-DMA, HLA-DMB, HLA-DPA1, HLA-DQB1, HLA-DRA, HLA-DRB1, HLA-DRB5, HLA-E, HLA-G, HLX, HMBOX1, HMGB2, HMGB3, HNRNPA1, HNRNPA3, HNRNPH1, HNRNPH2, HNRNPLL, HNRNPU, HNRNPUL1, HNRNPUL2, HP1BP3, HRAS, HSPA1L, HSPA6, HTATIP2, HUS1, ICAM2, IDH3G, IFFO2, IFI16, IFI44, IFIT1, IFIT2, IFIT3, IFIT5, IFNAR1, IFNGR1, IFNGR2, IFRD1, IGFBP3, IKBKE, IKBKG, IKZF1, IKZF3, IL12RB1, IL13RA1, IL18RAP, IL1R1, IL1RAP, IL21R, IL23A, IL2RG, IL6ST, ING2, INHBB, INO80D, INTS4, IP6K2, IPO7, IPO9, IRS2, ISG20, ISY1, ITCH, ITGAL, ITGB7, ITPR1, ITPR3, JAG1, JAK2, JDP2, JMJD6, KANSL1, KAT7, KBTBD2, KBTBD7, KCNA3, KCNAB2, KCNJ15, KCNJ2, KCTD6, KCTD7, KDM1A, KDM4B, KDM5A, KDM5C, KDM6B, KDM7A, KHSRP, KIAA1143, KIAA2013, KIDINS220, KIF1B, KIF24, KIF27, KIF5B, KIF5C, KIFC2, KLF5, KLF6, KLHDC10, KLHL2, KLHL22, KLHL3, KLHL5, KLHL9, KMT2A, KPNA1, KPNA4, KPNA6, KPNB1, KRI1, KTN1, LAMP2, LAMTOR3, LAT, LAT2, LCN2, LDLRAD4, LGALS1, LILRA2, LILRA6, LILRB3, LIMD1, LMAN2, LMAN2L, LMNB1, LONRF1, LPAR5, LPL, LRIG1, LRP1, LRP10, LRRC4, LRRFIP1, LRRFIP2, LRRK2, LSM12, LSR, LTB4R, LTF, LTV1, LUC7L, LUC7L2, LY9, LY96, MACF1, MACROH2A1, MACROH2A2, MAF, MAGOH, MAGT1, MAML3, MAN1A1, MAN1A2, MAN1C1, MAN2A1, MAN2A2, MAN2B1, MANBA, MAOA, MAP1LC3B, MAP2K4, MAP2K6, MAP3K12, MAP3K3, MAP3K4, MAP3K8, MAP4, MAP4K1, MAPK1, MAPK14, MAPK8IP3, MAPKAPK2, MAPRE1, MAPRE2, MARCKS, MAX, MBTPS1, MCCC2, MCEMP1, MCMBP, MDM2, MDM4, MED1, MED13, MED14, MED19, MED26, MEF2A, MEN1, MGA, MGAM, MGST3, MIER1, MINK1, MKNK1, MLLT3, MMP8, MOB1A, MOSPD2, MPI, MPRIP, MRE11, MRPL19, MRPL30, MRPL41, MRPL42, MRPL43, MRPL44, MRPL52, MRPL9, MRPS16, MS4A1, MSH3, MSI2, MSL1, MSL3, MT-ATP6, MT-ND2, MT-ND3, MTHFR, MTMR14, MTMR2, MTMR3, MTMR6, MTPN, MUTYH, MX2, MXD1, MYB, MYCBP2, MYLIP, MYO1G, NAA25, NABP1, NACA, NAIP, NAMPT, NAP1L1, NARS1, NAT10, NAXE, NBAS, NBN, NCAM1, NCKAP1L, NCOA2, NCOA3, NCOA6, NCOR1, NCOR2, NDEL1, NDUFA3, NDUFB10, NDUFB11, NDUFB3, NDUFB4, NDUFB8, NDUFC2, NDUFS1, NEDD9, NEK7, NELFE, NENF, NETO2, NEU1, NFATC2, NFE2L2, NFIC, NFKBIA, NFYA, NGDN, NHSL2, NIN, NKTR, NLK, NLRC4, NLRP6, NMI, NOL6, NOL9, NOP2, NOP53, NR1D2, NR3C2, NRF1, NRIP1, NSF, NSMAF, NSUN4, NSUN6, NSUN7, NT5C2, NT5C3A, NTNG2, NUCKS1, NUDC, NUDT16, NUDT3, NUMB, NUP133, NUP160, NUP205, NUP210, NUP214, NUP43, OAS2, OAS3, OASL, OAZ2, ODF2, OFD1, OGFOD1, OLFM4, ORAI2, ORM1, OSBPL10, OSBPL1A, OSBPL2, OSBPL3, OSBPL7, OXA1L, P2RY10, PABPC1, PABPC3, PABPC4, PACSIN2, PADI2, PAG1, PAIP2, PANK2, PARP1, PARP9, PBRM1, PCBP2, PCLAF, PCMT1, PDE12, PDE4A, PDE4B, PDE8A, PEA15, PEBP1, PECR, PELI1, PELI2, PER1, PEX13, PEX16, PEX3, PFKFB2, PFKFB3, PFKFB4, PGD, PGM2, PGM2L1, PGM3, PGRMC1, PHACTR4, PHAX, PHC1, PHC2, PHF1, PHF19, PHF20L1, PHF21A, PIAS4, PIH1D1, PIK3CG, PIK3R1, PIK3R5, PILRA, PIP4K2B, PIP4P2, PKNOX1, PLA2G6, PLAUR, PLEKHA1, PLSCR1, POLR1C, POLR2J3, POLR3B, POM121C, POU2F2, PPA2, PPAN, PPARA, PPARD, PPAT, PPIH, PPM1L, PPP1R13B, PPP2R2A, PPP2R5A, PPP2R5E, PPP6R3, PRDM1, PREX1, PRKCA, PRKCB, PRKCD, PRKCSH, PRKCZ, PRKRA, PRMT2, PRMT5, PRPF8, PRRC2B, PRRC2C, PSEN1, PSIP1, PSMB2, PSMB7, PSMC2, PSMC3IP, PSMC4, PSMD4, PSMD6, PTBP1, PTBP2, PTCD3, PTEN, PTGDS, PTGS1, PTGS2, PTX3, PUM1, PUS1, QKI, QPCT, QSOX1, RAB11A, RAB13, RAB1A, RAB21, RAB22A, RAB2A, RAB30, RAB31, RAB32, RAB33B, RAB36, RAB3IP, RAB5A, RAB7A, RABEP2, RACK1, RAD1, RAD21, RAD23B, RAD54L2, RAF1, RAI1, RALB, RALGAPA2, RANBP9, RAP2B, RAP2C, RAPH1, RASAL3, RASGRF2, RASGRP2, RB1CC1, RBBP4, RBL2, RBM14, RBM17, RBM28, RBMX, RC3H1, RC3H2, RCN1, RCOR1, REPIN1, REPS2, RERE, RFFL, RGS2, RHOBTB3, RICTOR, RIGI, RING1, RMI1, RNASEL, RNF126, RNF13, RNF130, RNF144B, RNF145, RNF146, RNF168, RO60, RPL10, RPL10L, RPL14, RPL18, RPL23A, RPL3, RPL37A, RPL38, RPL7A, RPLP0, RPLP2, RPRD2, RPS11, RPS15, RPS19, RPS20, RPS4X, RPS5, RPS9, RRM2, RRN3, RRP15, RRP1B, RSAD2, RSF1, RTCA, RTN3, RUNX1, RYBP, S100A10, S100A9, S1PR2, SAMD9L, SAMSN1, SAP30, SAT1, SBNO1, SCAMP1, SCLT1, SCRN1, SCYL2, SDAD1, SDCBP, SEC22C, SEC24D, SEC31A, SELL, SENP1, SERPINB1, SETD5, SF1, SF3B3, SFI1, SFSWAP, SFXN3, SGF29, SH3BP2, SHC1, SHISA5, SHMT2, SIAH1, SIL1, SIN3A, SIN3B, SIRPA, SIRPG, SIRT2, SKAP2, SKIL, SLAIN2, SLC11A1, SLC11A2, SLC15A4, SLC25A6, SLC2A3, SLC4A7, SLC8A1, SLF1, SLU7, SMAD3, SMARCC1, SMARCD1, SMC1A, SMCHD1, SMG1, SMG7, SMURF2, SMYD2, SNAPC2, SNRNP200, SNRPA1, SNRPN, SNX1, SOCS1, SOCS5, SOCS7, SOS2, SP100, SP110, SPAG9, SPCS3, SPIDR, SPIN2B, SPTAN1, SPTBN1, SRBD1, SREBF2, SREK1, SRPK1, SRPRA, SRRM1, SRRM2, SRRT, SRSF11, SRSF6, ST8SIA4, STAM2, STARD10, STAT1, STAT2, STAT4, STAT5A, STK11IP, STK16, STK4, STRBP, STX11, STX17, STX3, STX7, STXBP5, SUN1, SUN2, SUPT16H, SUPT4H1, SYF2, TAB1, TAF12, TAF1C, TAF2, TAF7, TAF8, TAF9B, TANK, TAOK1, TAOK3, TAP1, TBC1D20, TBK1, TBXAS1, TCEA1, TCF12, TCF4, TCF7, TCF7L2, TCTN3, TDP1, TDP2, TDRD7, TESPA1, TET2, TFG, TGFA, THEM4, THRAP3, THUMPD1, TIAM1, TIMM10B, TIMP2, TKT, TLE2, TLE4, TLR1, TLR4, TLR5, TMBIM1, TMC6, TMC8, TMED4, TMEM214, TMEM216, TMEM43, TMF1, TNFRSF10A, TNFSF10, TNIK, TNKS2, TNRC6A, TNRC6B, TNRC6C, TOB1, TOP3A, TOR1A, TOR1B, TP53, TP53INP1, TP53RK, TPI1, TRADD, TRAF1, TRAF3IP3, TRAF6, TRAP1, TRAPPC1, TRAPPC10, TRAT1, TRIB1, TRIM2, TRIM21, TRIM22, TRIM25, TRIM32, TRIM33, TRIM46, TRIM6, TRIO, TRMT1L, TRRAP, TSEN54, TSFM, TSLIG3B, TSPAN14, TSPAN18, TSPAN2, TTBK2, TTC39C, TTC5, TTLL5, TTN, TUBA4A, TUBB, TULP4, TUT7, TXNIP, TYMS, U2AF1L4, U2SURP, UBAP2L, UBE2B, UBE2C, UBE2D1, UBE2D3, UBE2G2, UBE2J1, UBE2K, UBE2L6, UBE2W, UBN1, UBQLN4, UBR2, UBR5, UBTF, UBXN11, UBXN4, UHMK1, UIMC1, UPF1, UPP1, USP13, USP15, USP24, USP28, USP32, USP5, USP7, USP9X, UTP14A, UTP25, UTP4, UVSSA, UXT, VAMP2, VAPA, VAV3, VCAN, VCL, VNN1, VNN2, VPS51, VPS52, VPS53, VPS72, VSIG4, WAC, WBP4, WDFY3, WDR11, WDR83OS, WIPI1, WWP1, XIAP, XPO5, XRCC4, YIPF4, YJU2B, YLPM1, YTHDC1, YWHAE, YWHAH, YY1, ZBED1, ZBED6, ZBP1, ZBTB16, ZBTB4, ZBTB7A, ZC3H13, ZC3HAV1, ZFAND6, ZMIZ1, ZMPSTE24, ZMYM2, ZNF207, ZNF219, ZNF385A, ZNF44, ZNF511, ZNF76, ZNF827, ZNFX1, ZNHIT6, ZRSR2, ZYG11B

Column: 41598_2023_32569_MOESM1_ESM.xlsx-S3_Table_MCODE_clusters-Unnamed_16
Caption: were in coding regions (3′UTRs, 5′UTRs, synonymous and non-synonymous) (Fig. 1B and Supplemental Table **S1**)  Supplementary Tables
Genes (480): ACADM, ACAT1, ACIN1, ACSS2, ACTR3C, ACYP1, ADCY8, ADCY9, ADH1C, ADH6, ADH7, AGGF1, AGO4, AGPAT2, AGPAT5, AHNAK, AK2, AKAP13, AKR1B1, ALDH5A1, ALDH8A1, ALDH9A1, ALPG, ALPL, AMACR, ANG, ANTXR1, ANTXRL, ANXA5, AP2M1, AP4M1, APLNR, AQR, ARF5, ARFIP2, ARHGEF5, ARID4B, ARL2, ARPC1A, ARPC3, ASF1B, ASXL1, ATAD3C, ATP1A2, ATP5MJ, ATP5PO, ATP6V0A4, ATP6V0D1, ATP6V1E1, ATP6V1F, BCAP29, BRD4, C4orf33, CALCA, CAMK4, CAMKK1, CAPG, CASP6, CASR, CBX7, CCDC157, CCDC97, CCL15, CCL19, CCR7, CCT5, CD1A, CD1D, CD3D, CD3G, CD48, CD52, CD63, CDC20B, CDC25A, CDC50A, CDC5L, CDNF, CEACAM5, CENPE, CENPU, CEP70, CHD8, CHTOP, CIAO1, CIP2A, CIT, CLGN, CNN2, COL7A1, COPB2, COPG2, COPS2, COPS8, COX18, CPLX1, CPLX3, CPNE3, CSTF2T, CTBP2, CTLA4, CTNND1, CTR9, CXCL11, CYP11A1, CYSLTR2, CYTH4, DAO, DCAF4, DCAF5, DCTN4, DCUN1D1, DDX17, DDX24, DEPDC7, DIAPH3, DLST, DMAP1, DNAI1, DNAJC4, DNAJC9, DOC2B, DOK1, DPH2, DPH5, DTYMK, DYNC1I1, E2F8, EARS2, EFHD2, EGF, EGLN1, EIF4A2, EIF4G3, ENC1, ENPP3, ENTPD3, EPPK1, ERP44, F13B, FAM20C, FANCD2, FARSA, FBXL5, FBXO15, FBXW9, FEM1B, FEM1C, FGG, FMN1, FPR3, FUBP1, GALNT11, GALNT15, GALT, GBP7, GCFC2, GCNT1, GEMIN4, GFPT2, GLP2R, GLUD1, GNA11, GNAI3, GNL1, GPAM, GPAT4, GPD1, GPHB5, GPR55, GRWD1, GSPT1, GTF2A1, GTPBP3, GUCY1A2, GUF1, GZMK, H4C3, H4C9, HAT1, HCRTR2, HCST, HEBP1, HEBP2, HEMK2, HEY2, HEYL, HGF, HIBCH, HLA-DMB, HLA-DRB5, HNRNPLL, HSD11B1, HSD3B1, HSD3B2, HSPA12A, HSPA14, HYLS1, IARS2, IDE, IFNA10, IFNA16, IGF2, IL12RB2, INTS7, IPMK, IRF6, ISCA2, JMJD7-PLA2G4B, KAT2B, KCTD7, KDM5A, KDM5B, KGD4, KIAA1549, KIF11, KIF13B, KIF7, KIFAP3, KIFC2, KIT, KLF5, KLHL25, KLK3, KTN1, KYNU, LAMTOR1, LARS2, LDHA, LEP, LGMN, LPAR3, LPCAT1, LPGAT1, LPIN3, LSAMP, LTF, LYPD5, MAML2, MAN1A1, MAN2A2, MAP2K6, MAP3K14, MAPRE3, MBD6, MED13L, MGRN1, MIB2, MMRN1, MOGAT2, MPV17, MRPL13, MRPL19, MRPL23, MRPL39, MRPL42, MRPL44, MRPL57, MRPS10, MRPS12, MRPS18B, MRPS27, MRPS35, MSI1, MSLN, MUC12, MUC4, MUC5B, MUCL1, MUL1, MYBL2, MYLIP, NDUFA6, NDUFA9, NDUFS8, NETO2, NFKB1, NHERF2, NMD3, NMRK2, NMU, NPY4R, NSA2, NSUN2, NSUN3, NUP153, OAS3, ODAD1, ODC1, OSTC, P2RY1, P2RY11, P2RY14, P2RY6, PABPN1L, PAF1, PCCB, PDCD6, PDGFB, PDS5B, PEBP1, PEF1, PEX1, PEX14, PEX2, PGAP6, PGR, PHC2, PHYH, PICALM, PLPP5, PLRG1, PLSCR1, PNLIP, POFUT1, POLE3, PPFIA4, PPIF, PPIH, PPM1A, PPP1R9A, PPT2, PRKAA1, PRKAB1, PRSS21, PRSS3, PSCA, PSEN1, PSMB10, PSMC3, PSME3, PTAFR, PTBP1, PTCRA, PTGER1, PTPN18, PTX3, PXMP4, RAB3GAP2, RAB6A, RAB7B, RAC1, RAD18, RALY, RANBP6, RARA, RCC1, RECK, RECQL4, RGS11, RIGI, RIMS1, RIOK1, RNF130, RNF20, RNF5, RP9, RPF1, RPL12, RPL7, RPLP2, RPN1, RPS6KC1, RRP7A, RXFP3, SAP130, SART1, SCARB2, SCFD1, SCO2, SCT, SCTR, SEC24D, SEC61A1, SEMG1, SERP2, SERPINE1, SERPINE2, SF3B4, SF3B5, SGF29, SGO2, SKIC3, SLC7A9, SMAD3, SMC4, SMO, SNAP47, SNRNP200, SNRNP27, SNRNP40, SNRPA, SNU13, SNX4, SPCS2, SPEN, SPRN, SPRY2, SPTB, SRD5A1, SRD5A3, SREBF2, SRRM2, SSTR2, ST3GAL3, STAT1, STAT3, STON2, STX7, SULT1C2, SUMO3, SUPT5H, SUPT6H, SYNJ2, SYT11, SYT4, TAAR1, TAAR5, TAF7, TAL1, TAS2R20, TFF1, TFIP11, TMC6, TMCO2, TMED10, TMEM115, TMEM179B, TNFRSF11A, TNFRSF1A, TNS3, TNS4, TOLLIP, TOP2A, TOR4A, TPX2, TRAF7, TRIB3, TRIM46, TROAP, TRPM2, TRRAP, TRUB2, TSC2, TSHR, TTI1, TUBA3C, TUBB6, TUBGCP6, TULP2, TUSC3, TYW1, UBA5, UBAP2L, UBE2L3, UBOX5, UBR2, UGT1A7, UNC13D, USP39, UTP23, VARS1, VCAM1, VDAC3, VIP, VIPR1, WAC, WDR33, WDR74, WDR83OS, XCL1, XCR1, YEATS4, YKT6, ZDHHC17, ZGRF1, ZMAT5, ZNF143, ZNHIT3, ZNHIT6

Column: 41598_2023_32569_MOESM1_ESM.xlsx-S3_Table_MCODE_clusters-Unnamed_19
Caption: were in coding regions (3′UTRs, 5′UTRs, synonymous and non-synonymous) (Fig. 1B and Supplemental Table **S1**)  Supplementary Tables
Genes (494): ACBD3, ACOX2, ACSS2, ACTR2, ADAM15, ADNP, ADORA3, AFMID, AIRE, ALDH2, ANAPC15, ANG, ANK3, ANP32B, AOC1, AP3B2, AP3D1, APEX1, APOE, ARL1, ARL17B, ARPC2, ARPC5, ARRB2, ASIP, ATG5, ATP5MG, ATP5PD, BAG2, BANK1, BCAR1, BCAT1, BCKDK, BCL2L11, BCL6, BLK, BRCA1, C1QB, CACNA1C, CACNA2D2, CACNA2D3, CACNB1, CAMK2D, CARM1, CASKIN2, CASP1, CASP10, CASP8, CASR, CAT, CAVIN1, CCDC69, CCL22, CCND1, CCNJL, CCNO, CCR10, CCR6, CCR7, CCR9, CD2, CD38, CD3E, CD40, CD44, CD5, CD6, CD74, CD80, CD86, CDC20B, CDC6, CDC73, CDH1, CDH17, CDK3, CEBPB, CELF2, CENPL, CENPW, CHAC1, CIAPIN1, CLEC4D, CLEC4E, CLEC6A, COBL, COMMD7, COPA, COTL1, CPLX3, CPSF1, CRYAB, CSK, CTLA4, CTRB1, CTRB2, CTRL, CTSA, CUX1, CXCR1, CXCR5, DDX27, DGKH, DGKQ, DHX29, DHX8, DLD, DLG1, DLL4, DNM3, DNMT3A, DNMT3B, DNMT3L, DOCK3, DOT1L, DR1, DST, DUSP12, DYNLRB1, E2F1, EFNA1, EIF1, EIF3C, EIF3CL, EIF5A, EIF6, ELL, ELMO2, ELMO3, EMC8, ENG, ENO3, ERBB2, ERCC1, ESRP2, ETS1, ETV6, EXOC2, F5, FADS1, FAM120B, FBXL6, FBXO31, FBXO40, FBXW2, FCER1G, FCGR2A, FCHO1, FCHO2, FCRLA, FDFT1, FIGNL1, FLNB, FLNC, FLT1, FOXR1, GAK, GDI2, GFI1, GGA3, GGT7, GIMAP1, GIMAP4, GIMAP5, GIMAP6, GIMAP7, GIMAP8, GINS2, GLS, GLUL, GOLGB1, GP1BA, GPX4, GRAP2, GRPEL1, GSS, GTF2H1, GTF2H5, GTF3C3, GZMA, H2AX, H3-3A, H3-3B, HCLS1, HDLBP, HEATR3, HERC5, HGH1, HIF3A, HOXA5, HRAS, HSPA6, HSPBP1, HSPD1, HSPE1, ICAM4, ICOS, IFI30, IFI35, IFI44L, IFI6, IFIH1, IFIT1, IFNG, IFNL1, IFNL2, IFT88, IKZF1, IKZF2, IKZF3, IKZF4, IL10, IL10RA, IL12A, IL12RB1, IL12RB2, IL15RA, IL17D, IL17RD, IL1R1, IL1R2, IL2, IL21, IL27, IL2RA, IL37, IL6R, IL7, IL7R, ILF3, ILRUN, INPP5E, INTS11, IPMK, IPO5, IPO8, IRF4, IRF5, IRF7, IRF8, IRGM, ITCH, ITGAM, ITGAX, ITPR2, JAK3, JARID2, KANSL1, KAT8, KCNB1, KCNG1, KDM4B, KIF18A, KNSTRN, KRT12, KRT13, KRT14, KRT15, KRT16, KRT17, KRT19, KRT20, KRT23, KRT24, KRT25, KRT26, KRT27, KRT28, KRT31, KRT33A, KRT37, KRT38, KRT40, KRT9, LAMC1, LAMC2, LAT, LCAT, LDHA, LMAN1L, LRRK2, LRTOMT, LYN, MANF, MAP3K11, MAP4K4, MAPT, MCM6, MED1, MED24, MEGF9, MKKS, MORF4L1, MRPL38, MRPL45, MRPS7, MSL1, MTHFR, MTREX, MX1, MYC, MYCBP2, NBR1, NCK2, NCOA5, NCOA6, NCSTN, NDRG1, NEDD4L, NFATC2, NFATC3, NGEF, NLRX1, NOS2, NOTCH2, NPAS2, NRDC, NRG3, NSF, NUP85, NUPR1, NUSAP1, NUTF2, OAS1, OAS2, OAS3, OIP5, OR11H4, OR6S1, OTUD3, PAPOLG, PARD6A, PARP2, PCK1, PCYOX1, PDE12, PDGFRB, PDHB, PDS5A, PEBP1, PELP1, PINX1, PIP4P1, PLA2G15, PLAU, PLCB1, PLCB2, PLCB3, PLEK, PLTP, POGLUT1, POLR2C, PPIL3, PPIL6, PPP1R14B, PPP2CA, PPP2R1B, PPP5C, PPP6R1, PRAG1, PRDX6, PRIM2, PSMB1, PSMB10, PSMD5, PTGES3L, PTGES3L-AARSD1, PTPN1, PTPN2, PTPN7, PTPRC, PTPRM, PTTG1, PUF60, RAB1A, RAB23, RAD23B, RAD51, RANBP10, RAPGEF5, RARA, RASGRP3, RBM22, REV3L, RGL1, RGS18, RIMBP2, RMI2, RNASE1, RNASE6, RNF40, RNFT1, RORA, RPAP1, RPAP2, RPL19, RPL24, RPL27, RPL29, RPP14, RPS11, RPS14, RPS20, RPS25, RPS6KA4, RPTOR, RTF1, SAA1, SCARB2, SCRIB, SDC1, SDE2, SEC16A, SEC24C, SELL, SERBP1, SF3B1, SGF29, SH2D4A, SKAP2, SKI, SKP1, SLC9C2, SLU7, SMARCA4, SMARCE1, SMO, SNAI1, SNAP47, SNRPC, SOCS3, SOCS7, SPRED2, SRRT, SRSF6, STAT1, STAT4, STAU1, STK25, STMN1, STX1B, STX4, SUDS3, SUMO2, SUPT16H, SYMPK, SYN3, SYNJ2, TADA2B, TAF15, TCF7, TCOF1, THOC5, TK1, TMEM176A, TMEM258, TNC, TNFAIP3, TNFRSF21, TNIK, TNKS, TNPO1, TNPO3, TOP2A, TRAF3, TRAPPC4, TRIM24, TRIM25, TRMT11, TRPC3, TSEN54, TTC28, TUFM, TYK2, UBA52, UBAP1, UBE2C, UBE2K, UBXN2B, USP14, UTP23, UVRAG, VAC14, VAMP2, VAV2, VDAC1, VPS18, VRK1, WDFY4, WNT3, XPO4, ZBP1, ZC3H4, ZC3HAV1

Column: 41598_2023_32569_MOESM1_ESM.xlsx-S3_Table_MCODE_clusters-Unnamed_22
Caption: were in coding regions (3′UTRs, 5′UTRs, synonymous and non-synonymous) (Fig. 1B and Supplemental Table **S1**)  Supplementary Tables
Genes (558): ABT1, ACAN, ACSL6, ACTR1A, ADA, ADAM23, ADAMTS3, ADAMTS9, ADAMTSL1, ADAMTSL3, ADCY7, ADO, ADSS1, AGTRAP, AKAP11, AKT1, ALB, ALDH1A3, ALDH2, ALDH9A1, ALPL, AMT, ANAPC1, ANAPC16, ANK3, ANKRD17, ANO1, ANO2, APH1B, APOB, ARHGEF7, ATF4, ATG5, ATG7, ATP23, ATP2A2, ATP6V0A2, AUH, BANK1, BATF, BCAR1, BCKDK, BCL10, BCL9L, BCR, BEST1, BLK, BLTP1, BRCC3, BRD7, BRIX1, BTN3A2, C1QA, C1QB, C1QC, C5, C6, CACNA1S, CACNA2D2, CACNG3, CALR, CALU, CAMP, CAST, CAT, CAVIN1, CBX7, CCDC146, CCDC8, CCL22, CCL8, CCNJL, CCNT2, CCR6, CCR7, CD244, CD247, CD40, CD44, CD80, CD9, CDC16, CDC25A, CDC37, CDC6, CDC73, CDCA2, CDH12, CDH17, CDH23, CDH8, CDKAL1, CDKN1A, CEBPG, CENPQ, CEP290, CEP43, CHAMP1, CHERP, CISD1, CISD2, CLCN6, CLEC12A, CLEC1B, CLIC2, CNDP1, CNGA1, CNGB1, CNIH3, CNN2, COL4A2, COL9A1, COMMD8, COPA, COQ8A, COQ9, COX17, COX4I1, COX6A2, COX6B1, CPS1, CPSF1, CPSF6, CSK, CTLA4, CX3CR1, CXCR5, DALRD3, DCLRE1B, DDX46, DDX55, DEF6, DEPDC1B, DKC1, DLG5, DNA2, DNAAF10, DNAH10, DNAJC15, DOCK3, DOCK5, DPYD, DPYSL4, DTX2, DYNC1I2, DYNC2LI1, E2F2, EFNA5, EGFR, EGR2, EIF1, EIF1AD, EIF2AK1, EIF3E, EIF4EBP2, ELMO1, EMC8, EPHA8, EPHB2, EPS15L1, ERBB3, ERC1, ERCC8, ETS1, F11R, F8, FAAP24, FANCE, FARSA, FBXL6, FBXO31, FBXO9, FBXW12, FBXW2, FCGR2A, FCGR3B, FEN1, FHIT, FIGNL1, FLI1, FLNC, FURIN, FUS, GAB3, GABRB1, GAD1, GALNT2, GINS2, GLS, GNG2, GPC5, GPN3, GPR18, GPR183, GPX3, GRB10, GRIK4, GRIN3B, GSN, GSTA1, GTF2I, H1-2, H1-4, H1-6, H2AB1, H2AC11, H2AC6, H2AC7, H2BC11, H2BC12, H2BC15, H2BC17, H2BC3, H3-3A, H3C10, H3C12, H3C6, H3C8, H4C3, H4C7, H4C8, H4C9, HCFC1, HDAC7, HDAC9, HFE, HINT1, HIP1, HLCS, HMGCLL1, HMGN1, HSPA6, HSPG2, IBSP, ICAM1, ICOSLG, IFT54, IFT81, IGFBP3, IKBKB, IKBKE, IKZF1, IL11RA, IL12A, IL18R1, IL1A, IL1B, IL1RAPL1, IL1RN, IL21R, IL2RA, IL36A, IL36B, IL36RN, IL37, IL38, IL4, INAVA, INPP5E, IPCEF1, IRAK1, IRF8, ITGAD, ITGAM, ITGAX, ITGB1, ITIH2, JAK2, KCNMB2, KCNMB4, KCNU1, KEAP1, KIF21B, KIF5B, KLK2, KLK3, KMO, KMT2B, KMT5A, KPNB1, KRI1, KRT14, KRT15, KRT20, KRT24, KRT25, KRT26, KRT27, KRT28, KRT9, KRTAP5-9, L1CAM, LAMB2, LAMTOR2, LAT2, LCE1B, LCE1C, LCE1D, LCE3C, LCE4A, LIF, LILRA4, LIMK1, LIN37, LIN9, LMO2, LPIN3, LRRK1, LRRK2, LTV1, LY9, LYN, MAML2, MANF, MAP3K11, MAP3K8, MAP4, MAPKAPK3, MCCC1, MCM6, MCU, MECP2, MFN2, MGAT3, MGST3, MMP13, MMUT, MOBP, MPP1, MRPL39, MRPL4, MSR1, MTCP1, MTRFR, MYBPC1, MYO15A, MYO9B, MYSM1, NAA10, NAB1, NBN, NCAPG, NCF2, NCSTN, NDUFA9, NDUFAB1, NEB, NFKB1, NIPSNAP1, NIT1, NOA1, NOD2, NOS2, NOTCH1, NPR3, NRP1, NTRK2, NUDT19, NUP88, OMA1, ORC3, OXA1L, P4HA2, PA2G4, PARD3, PCNX3, PDE4A, PDHX, PDLIM3, PES1, PEX13, PEX3, PEX7, PFKFB3, PFKL, PGGT1B, PGM1, PHF2, PIK3CG, PITPNC1, PKD2, PLAT, PLCL2, PLEK, PLOD1, PLXNA3, PLXNB1, PLXNB3, PMS1, POGLUT1, POLB, POLR1D, POLR2B, POLR2C, POLR2E, POLR3A, POM121C, POU2F1, PPCDC, PPIP5K2, PPP1CC, PPP1R3B, PPP2CA, PPP2R3B, PPP2R3C, PRKCB, PRKCI, PRKD1, PRKD2, PRKN, PSMA6, PSME3, PTPN2, PTPRC, PTPRK, PTTG1, PYCARD, PYDC1, RAB3IP, RAB44, RAB5C, RAC2, RAD1, RAD9B, RAI14, RARA, RARS2, RASGRF2, RASGRP1, RASGRP3, RASSF5, REL, REST, REV3L, RFC2, RGS1, RMI1, RMI2, RNF40, RO60, RPL10, RPL10A, RPL14, RPL3, RPL6, RPP25, RPS10, RPS20, RPS24, RPS6KA2, RPSA, RPTOR, RTEL1, RUNX3, SCARB1, SDC4, SDHC, SEC16A, SEC61A2, SELENOS, SERBP1, SETD1A, SF3B2, SH2B3, SH3BP2, SIGIRR, SIRPG, SKIL, SKP1, SLC1A2, SLC22A5, SLC25A6, SLCO2B1, SLU7, SMARCE1, SNRNP35, SNRPA1, SNRPC, SPP1, SPPL3, SRP54, SSR2, SSR4, STAT3, STAT4, STRN4, STX1B, STX3, STX4, SUFU, SYK, SYT1, TAB1, TAF11, TAF7, TAGAP, TARS1, TBCD, TCEA3, TCERG1, TCF7, TDRD12, TEC, TERT, TFAM, THADA, THOC5, THSD7A, TIMM17A, TIMMDC1, TLR4, TLR5, TMA7, TMED2, TNIP1, TNIP2, TNNI3, TNPO1, TNS4, TOP2A, TPM1, TRAK1, TRIB3, TRIM33, TRPV4, TSPAN33, TSPYL1, TXK, TXNRD1, TYK2, U2AF1L4, UBASH3A, UBE2D1, UBE2D3, UBE2E3, UBL4A, UBQLN4, UQCR10, USE1, USP34, UTP20, UVRAG, VBP1, VDAC1, VDAC3, VWF, WDFY4, WDR18, WDR6, WDR73, WWOX, XPO1, XRCC1, XRCC4, ZFYVE28, ZMAT5, ZMIZ1, ZNF768
